Gene lists read by software from the paper's tables and supplementary files (Rummagene). Names were converted to human gene symbols, whatever the organism studied; row order is not kept.

Genes (16): GAPDH, MAP3K1, MAP3K10, MAP3K11, MAP3K12, MAP3K13, MAP3K14, MAP3K15, MAP3K2, MAP3K3, MAP3K4, MAP3K5, MAP3K6, MAP3K7, MAP3K8, MAP3K9
Column: 41065_2025_Article_364.nxml-Table_1-Gene

Paper: PMC11789369
